Paper: PMC4832375
Gene lists read by software from the paper's tables and supplementary files (Rummagene). Names were converted to human gene symbols, whatever the organism studied; row order is not kept.

Column: PATH-237-520-s010.docx-0-Genes
Caption: TableS1. Altered gene expression of chemokines and their receptors via RUNX3 knockdown in A549 lung cancer cells  Click here for additional data file
Genes (43): APLNR BDNF C5 C5AR1 CCL1 CCL11 CCL13 CCL15 CCL16 CCL17 CCL18 CCL19 CCL2 CCL3 CCL4 CCL5 CCL7 CCL8 CCR1 CCR10 CCR2 CCR3 CCR4 CCR5 CCR6 CCR7 CCR8 CCRL2 CKLF CMKLR1 CMTM1 CMTM2 CMTM3 CMTM4 CSF3 CX3CL1 CX3CR1 CXCL1 CXCL10 CXCL11 CXCL12 CXCL13 CXCR5

Column: PATH-237-520-s010.docx-0-Genes_1
Caption: TableS1. Altered gene expression of chemokines and their receptors via RUNX3 knockdown in A549 lung cancer cells  Click here for additional data file
Genes (43): ACTB AIMP1 B2M CXCL2 CXCL3 CXCL5 CXCL6 CXCL8 CXCL9 CXCR1 CXCR3 CXCR4 CXCR6 CYFIP2 GAPDH GDF5 GPR31 HCAR1 HIF1A HPRT1 IL13 IL16 IL18 IL1A IL4 LTB4R MMP2 MMP7 MYD88 NFKB1 RPL13A SDF2 SLIT2 TLR2 TLR4 TNF TNFRSF1A TNFSF14 TREM1 TYMP VHL XCL1 XCR1
